Gene lists read by software from the paper's tables and supplementary files (Rummagene). Names were converted to human gene symbols, whatever the organism studied; row order is not kept.

Genes (11): IL10, IL13, IL17A, IL18, IL2, IL22, IL27, IL4, IL5, IL6, IL9
Column: v1.xml-Table_1-Cytokines

Paper: PMC7979463
